Source: Rummagene, which extracts columns of genes from supplementary tables. Genes are given as human symbols even where the study used another organism, and not in the table's order.

Genes (1018): OSER1, ALAS1, OST4, NDUFV2, VAMP8, HLA-E, CKLF, AKAP17A, M6PR, RGS16, OSM, PIM1, LSM8, NDRG1, TPM3, TEX15, EXT1, SUB1, C5orf58, C5AR2, IL2RG, GMFG, PPP1R16B, IL5RA, APOBEC3C, TDRD9, MAFF, PHTF2, RGS1, HSBP1L1, TNNT1, AIP, UGP2, STON2, EPB41, CD44, CAMP, HSDL2, ZFP36L2, ACTR2, ACSL1, OXSR1, HRH4, TRERF1, ACTR3, OSTF1, PRMT9, HLA-B, IQGAP2, SRI, P2RX1, USP15, CCL3, ACTG1, ZMYND11, PLPP1, KIF3A, GNA15, UBA7, CCSER2, ADGRE3, MFNG, ASMTL, SLC12A6, DESI1, KBTBD8, JOSD2, MPZL2, RPL35A, KIF2A, SMARCA2, ITGAL, SEMA7A, POLR3GL, MTHFD2, GAB3, ECHDC2, BCL2, SNX10, TMEM156, CYFIP2, REL, RGS19, VPS28, SLC39A10, SOCS2, STARD4, RPS26, ESYT1, BLTP3B, TP53INP1, S100A4, AK4, CD86, RGL4, PIGX, IDI1, ZFP36, NFATC3, CNST, RPS27, ERO1A, HEG1, RPS21, ETS2, FNBP1, SIK3, SPCS1, RASGRP4, CNR2, GAPDH, ACOX1, HECA, LRPAP1, HCST, ITGA2B, PILRA, PAG1, SELPLG, MAML3, RPL31, TPI1, RPS29, SWAP70, C3AR1, SOS1, NSMAF, VCPIP1, LAT, PDE3B, RAB8B, FTL, SELENOK, LFNG, TPP1, LSP1, CDC42SE2, C12orf76, CISH, UBE2B, ZNF524, STAM, CFD, RNF19B, RPL30, BACE2, CLIC1, RPL41, IRAG2, MPG, HERC1, EGR3, TNIP1, TRAF3IP3, TAGLN2, RPL28, PDE4A, UBE2D3, SOCS1, IL1R1, TRAPPC6A, P2RY14, SFMBT2, VIM, ORAI3, STX3, INPP5A, ARPC5, COX7C, MYL12B, APBB2, HSD17B11, TCN1, RPL38, ASB2, ANAPC16, HLA-C, CYRIB, PPARD, PSMA1, MOB3A, PIH1D1, ROBO1, ARL4A, CRYGD, PRKACB, LCP2, HSD17B4, DDHD1, SVOPL, ZNRF1, PLD3, ELF1, CBX4, RALGAPA2, EXD3, PCNX1, IGBP1, TMEM120A, ABR, CSF2RB, GLO1, MBNL1, GPR174, IRS2, CD84, SUSD6, CCL4, PRKCQ, MXI1, LGALS1, COX6B1, CYTH3, PAPSS1, PLIN2, RPS3, MYO1G, AGTPBP1, TYMP, ST8SIA4, SLC18A2, SDCBP, GPSM3, GCHFR, SERPINB1, H1-4, SERP1, CRYBG1, CCDC200, CD55, ARPC2, CCR2, KLF6, CCND3, CCL4L2, SYAP1, RAC2, CLU, TBXAS1, RPL39, TYROBP, ATP6V0A2, HACD4, TSTD1, CD82, ARHGAP25, EMP3, DOCK8, MYL12A, KLF2, BIN2, PNPLA8, RPL11, RPLP2, GSTK1, CTTNBP2, HPCAL1, TAGAP, CCNDBP1, TMX4, GLUL, FGFR1OP2, DPEP2, LAX1, GNPTAB, IL2RA, TXK, ABCC4, RNF125, PTPN22, HPGD, AKAP12, PRDX6, ATP2A3, KLF13, LIMD2, HOXB2, CD69, CHPT1, HTATIP2, FOSL2, EYS, GRB2, GSR, HOXB4, IL3RA, RAB32, FAM13A, PTPN7, STK4, ID2, PRKX, GAB2, RENBP, FCER1G, DYNLRB1, MAP1LC3B, CSK, SFXN1, NFKBIZ, MOB1A, TMEM131, HS6ST1, NEDD9, CCNG1, APOL4, SAT1, PLCXD1, EEF2K, NR4A3, AAK1, IL13, SRSF5, FMNL1, SLC10A1, ARPC3, PIK3AP1, ITGB2, VMA22, IL1RAP, ATP6V0B, CYLD, TMEM59, SSH2, CCDC69, KIAA0040, CROT, NTRK1, GDPD5, SLAMF6, ICAM3, PPP1R10, GABPB1, MCL1, ARHGEF6, NFKB1, TNFSF11, PHKA1, H2AC20, TIPARP, IQSEC3, TGFBR3, GCLC, S100A6, ANKMY2, LTC4S, CFH, ATP5MG, APH1B, STMP1, FOSB, TSEN54, TMEM50A, IL1A, TESPA1, TENT5A, ORAI1, RPL27A, SNRPB2, RHBDD2, RPS14, RPL36AL, GALNT3, LAMTOR2, UNC13D, UQCRB, INPP5D, PICALM, FCER1A, NCOA4, TRPV2, PTGS1, EGR1, LYRM1, ADSS1, METTL9, RAB11A, PFDN5, VEGFA, ATP10D, GIMAP1, USP3, RMDN1, IER3, SAMD13, SLC45A3, MAP2K2, CLK1, SPPL2A, TBC1D10C, LPAR5, STAP1, TMBIM4, ANO5, RNASET2, CD244, KMT2E, SAMSN1, CYB5R4, RHOH, CAP1, CEBPA, OAZ1, MTPN, RUNX3, ACAP1, DCPS, ARL4C, TAF10, SLC29A1, COX17, CKAP4, NMT2, RPL26, CRLF2, BIRC2, TOM1, CCNI, UBE2F, ARHGAP18, LHPP, PTGDR2, TMEM176A, RINL, ARMH1, SNAP23, TADA3, FAM124A, SUSD1, TOMM7, NEK7, NSD3, ARLN, RNPEPL1, WDR26, RPL37, APBB1IP, SYNGR2, RAPGEF2, DNAJB9, TALDO1, LDHA, NLRP3, SEPTIN8, ADCY7, DUSP5, BACH1, SLC24A3, TNFAIP3, BORCS5, TULP2, PTMA, MAPK6, TMEM91, B2M, ALOX5, SKAP1, TMEM176B, TTC19, PLP2, IDH3G, MMP24OS, STAT5B, BCL2L1, GATA1, GAPT, DUSP10, ZNF597, IVNS1ABP, CD37, ARRB2, TNFSF14, TSPAN32, LPXN, CD200R1, AKAP13, PIK3CD, DOCK2, CDK17, MAPKAPK3, ARSB, MAX, TXNIP, IL16, C1orf162, HCAR3, LRMDA, RASSF5, RUNX1, EFHD2, TGFB1, MRPS6, LST1, CORO1A, RPL18, CXCL8, RPS28, BHLHE40, MDN1, PTGER2, SERP2, S1PR1, SLC44A1, TAOK3, BCAR3, DHRS7, JUNB, FUZ, C15orf61, SNX20, ALS2, CTSC, ADGRE2, WBP2, SIAH2, DOCK5, SIPA1L1, RHOG, MYL6, PRSS57, ARL6IP6, COX5B, RPS15, N4BP2L2, CCR1, TMEM164, ITGAM, RFLNB, CAMLG, H1-0, LAPTM5, STK17B, MRPL52, GALC, ADGRE5, GNG2, NIBAN1, HSH2D, PRNP, TNFSF10, RPL24, VPS13B, RARA, CHURC1, CNOT6L, SPMIP5, IRF2BP2, NINJ1, ADGRG5, SIGLEC6, YPEL3, HEBP2, FAM110A, UBE4A, PLD1, ATP8B4, LGALS8, RPS25, PFN1, IDS, ERO1B, S100P, AHR, RDH13, ISG15, MADD, RHOF, HMGA1, PSME1, TRNAU1AP, CMPK2, NCKAP1L, EVI2B, SP110, SLC9A8, NKG7, STAT4, RASAL3, FTH1, SIGLEC10, PGD, ANKRD44, PTPN6, VASP, FYB1, GADD45B, ENSA, TM2D1, KIF21B, LCP1, NFIL3, TRAT1, RPL10, RGS18, CCRL2, HDC, FRY, FGD3, NSMCE1, RBCK1, STXBP5, CAPG, RGS14, CRPPA, BTG2, RCSD1, CD24, B4GALT5, NR4A2, SLC67A1, IFI27L2, ATF4, TNIK, CYBA, NCR3, ITM2A, CLINT1, SLC2A3, TRAPPC1, ADGRG3, XBP1, IKZF1, FLOT1, GPR137B, GALNT10, OR14L1, IL17RB, FBF1, OCIAD2, NFE2, CCPG1, OSBPL8, PIK3R1, TMEM258, H2BC15, TTLL10, PLEKHA2, RPS24, RGS10, TRMO, CA8, PIK3CB, MPZL3, CCDC126, SPI1, FAM53C, CSTB, ABHD5, CYP11A1, ITGB7, RAP1A, SP100, MMP25, CASP8AP2, DOK2, KCNAB2, H3-3B, CCNG2, SH3BGRL3, ANXA1, CD48, SLC4A8, NUP50, GSTO1, IL32, GPAT3, HPGDS, ITM2B, SLC27A2, IL18R1, IL17RA, LAMTOR4, ZC3H6, PIM2, RPL19, SSH3, COMMD6, HS6ST3, ICAM1, CD47, RAB27A, RPL14, SYNE3, MBOAT2, CDK15, CCDC71L, BSDC1, STXBP6, PTPRC, MSI2, GM2A, CTBS, MAN1A1, ARHGAP30, NRIP3, ECHDC3, RAB33A, PLAUR, PYCARD, G6PD, MFSD6, FCGR2B, PTPN1, RASSF1, GPX1, CAPN12, TEX30, JAZF1, NFKBIA, EEIG1, FOXN2, GP6, EPS8L2, FAU, RIN3, METRNL, CCL3L1, MBP, H1-2, HILPDA, BACH2, XYLT1, SUMO2, TRAF1, DIAPH1, SARAF, NHERF1, USP48, SFT2D1, LRRK1, CAMK1, NABP1, CST7, KCNE3, BNIP3L, USP53, CASP8, TNFAIP2, SYTL3, PMAIP1, NDEL1, RIPOR2, SIGLEC14, ADAM8, NOP10, SMIM3, RAB44, TGFBR2, TNFAIP8, RACK1, SLC7A5, BTBD9, CD52, CYTIP, CCNL1, TMA7, PRELID2, TCP11L2, GATA2, NET1, JAML, RASSF2, ADORA2B, BABAM2, PRKCB, ACSL4, CDKN1B, CLC, MGAT5, MS4A3, ANKRD13D, TNFRSF18, IDNK, B3GNT8, KSR1, SPECC1, GLOD5, DAZAP2, AZI2, TSNAX, FOS, MED13L, DOCK11, IL10RA, MCTP2, HRH2, C16orf54, LGALS3, NR4A1, ERN1, ZBTB20, TEC, GPATCH1, ZDHHC12, CCNI2, SPINT2, PPP1R18, PLCG2, PIEZO2, PAQR5, RPL32, DDIT4, RPLP1, SMIM35, SIVA1, RPL36, APOL6, COX8A, ANKRD12, EVL, CDKN2D, IER2, VSIR, PNRC1, ZC3H12B, CEP63, KCNK17, MAP3K8, CD200R1L, EDARADD, SYF2, STAC3, IL9R, CEBPB, SOS2, TMED5, FAM117A, PLAAT5, S100A11, GPR34, LYL1, PHLDA1, ITK, ZNF581, LTB, SH2D2A, CDC42SE1, DCTN3, FLI1, LEPROTL1, FCGR2A, SMKR1, NAMPT, PPP1R15A, DUSP6, CELF2, RPS11, LPGAT1, IL4, TET2, KAT2B, GPRC5C, TMEM273, DENND4A, FAM174B, CR1, MYD88, JPH2, RAB37, NACA, ANXA11, YES1, SLC37A1, ZNF683, CTNNBL1, IRF1, DBI, ELOVL5, BTK, C5AR1, PRR13, RFTN1, WAS, RSRP1, STK10, SLC16A3, DUSP1, IER5, RPS6KA3, CD300A, RHEX, FERMT3, PLA2G6, PDCD4, NCF4, IFITM2, TRIB2, C19orf38, RPL23A, ABRACL, ATP6V0E1, RPL34, ARHGAP15, FBXO34, PAK2, NLRC3, ABCC1, RGS2, SRGN, DENND1B, CARD16, SYCP2L, HAX1, CRIP1, CNBP, LPCAT2, DENND11, ST3GAL4, ANAPC1, TAFA2, MIF, COX7A2, CAMK1D, RAB11FIP1, AREG, ARHGDIB, ADARB1, RELB, KLHL6, HELB, PLEKHF2, ZBTB7A, BIRC3, GPI, PFKP, RNF144A, MILR1, PTAFR, JUND, CD300LF, GPR65, PNPLA7, ATP5F1E, SLC2A6, ZNF331, ACTB, TMC8, MDFIC, TSC22D3, TENT5C, TMSB4X, PKM, PTP4A2, PPP1R21, SLC10A7, BCL3, SEMA4D, PTCH1, SLCO3A1, LIF, MKRN1, GCSAML, PPCDC, TMC6, OPN3, TPT1, PRKCD, P2RX4, P2RY8, CARD11, IL33R, CCR3, TMEM62, GRAP2, FXYD5, ATP5MC2, TMEM154, NFE2L3, PERP, SULF2, PLCL2, LMBRD2, LEO1, C12orf75, LRTM3, RPS15A, EIF1, NRROS, RBKS, TMEM245, NDFIP2, GALNT6, UBA52, KDM5D, CATSPER1, CCSAP, ARL6IP5, ELF4, ADGRE1, CPA3, TESC, APOBR, TSPYL2, ATP11B, MXD1, CD53, NCF1, SQSTM1, PREX1, ALOX5AP, TNFRSF4, ARID3B, HCLS1, COMMD8, CAPZA1, SP4, SLAMF1, BTG1, PIK3R6, MYO1F, CHST11, DNAJC4, SYTL1, CCNA1, OSBPL3, MACO1, C11orf21, TGFBR1
Column: 41592_2024_2172_MOESM3_ESM.xlsx-eo_baso-genes

Genes (1021): POP5, HSPE1, KCNIP1, NOP53, ZFY, IGSF11, ATP13A3, RPLP1, LGALS1, CD226, NFKBIZ, CREB3L2, LAPTM4A, CNRIP1, BANF1, CXCL2, PAG1, VWA5A, RHAG, DENND1B, SMYD3, TIMP1, TPT1, CYCS, MT-ND4, PIK3R1, PNN, RPL26, HSD17B11, APOBEC3C, CPPED1, BTN2A2, SLC45A3, PIP4K2A, NCOR2, RPL37, CCNI, NICOL1, AFF2, FAR2, MYL12B, IFITM2, DUSP4, TSPAN32, ITM2B, HNRNPA2B1, TMEM154, NDUFS8, COXFA4, RPL23A, DTD1, SELENOK, EHD4, RAB27B, ST8SIA6, DNAH10, CPEB4, CDK8, NABP1, RAC2, TNF, ECHDC2, CSF2, SQLE, HSP90AB1, GALNT6, OTULINL, LST1, TRPV2, GNS, SH3KBP1, EIF3D, PSMA7, PTGS1, CCNG2, RPL36, TNFRSF14, COX7C, FER, PARVB, ZNF704, GLUL, RPL8, TIMM8A, STAM, ASIC4, LIF, CPA3, RPL15, PTPN7, SARAF, PARP1, TRAF1, KDM5D, STX3, EMILIN2, NDUFB3, TMSB4X, SERF2, HSD17B12, KMT2E, RBKS, LAX1, NMT2, MRPS15, NOX3, CHD3, PHF6, TMC8, FDXR, DIP2C, TADA3, TANK, PDE4A, ACTR3, RPS15A, ZFP36, RPL29, SLC27A2, DENND2D, HACD1, BMP2K, KRT73, IFT25, RPS14, RPL5, IL3, HNRNPD, TTC39B, RBM8A, ACTN4, MYB, RAB7A, TPST2, INTS6L, FCER1G, H2AZ2, ATP5F1D, ANXA11, CHST11, SSBP2, MPG, OPHN1, PHACTR4, EDEM2, RHOBTB3, ATP6V1F, MAPRE1, RAB32, PSMB6, RPL19, MARCHF3, TIPRL, CXCL16, RPL18A, SRSF9, PRDX6, AKR1A1, PMAIP1, LAPTM5, DRD2, PSME2, TNFAIP3, ELOVL5, STMN1, SLC26A2, MT-CO2, BTG2, AGAP1, SLC7A5, RNF125, TEC, RPS28, NSMAF, FLOT1, SGK1, RPS29, WASF3, EMP3, TNFSF10, DOCK5, KIF13B, CATSPER1, LAMTOR4, POLR1F, GNA14, TSEN54, LXN, RPS13, TNIP1, TXK, LCP2, SNX5, CTSG, RPL30, RPL31, SLC24A3, S100A6, TMEM63A, MYCN, PSMA1, PBX3, NKG7, FAM222B, NUTM2E, DNAI2, HOMER2, RPS6, NPM1, PDLIM5, TPSG1, LYN, RYBP, TUBGCP2, NAV1, PDCD4, ANXA1, RYR3, HCST, DYNLL1, JUND, PTGS2, ARHGEF3, TES, RASGRP4, STXBP5, RARRES1, TNIK, LRP5, DDIT4, ST8SIA1, MSN, BTBD10, BEX4, TM7SF2, NUDT1, BAX, HS6ST1, NR4A3, RGS13, NASP, RPL34, ARL5B, JUNB, GNG5, TMEM160, BTF3, UBA7, PYCARD, EXTL3, RPS2, RPP38, EPDR1, SYAP1, DOCK2, SEMA4D, OSTF1, BNIP3L, DAPK1, ELL2, MT-CO1, CERS4, RPL28, ELMO1, MYL12A, GALC, FERMT3, CREM, OSBPL3, S100A11, SIPA1L1, AHR, TAOK3, IQGAP2, TTC17, PLCB4, SLC4A8, SCFD2, ARHGAP25, SLC8A3, HLA-DRB1, TMEM141, PALM2AKAP2, RPL35, ARHGAP6, TMEM108, CTSD, CUTA, S100A4, BAZ1A, RELB, ST3GAL6, SNRPD1, MOB1A, TGFBR2, SPRED1, PSME1, G3BP2, ZNF521, SYTL3, SRSF7, KRT79, SLCO2B1, SYF2, ASAH1, CMA1, SUB1, SAMSN1, RPS8, TPM4, CTR9, TANC1, HIGD2A, RPS27A, ARL15, UXT, WDFY2, CDK11A, IDI1, GABPB1, RPL39, PLEKHG2, RPL36AL, DNAJC7, UQCRB, HMGN2, COMMD6, CPT1A, HNRNPA1, RPS27, ALOX5, UQCRQ, DUSP6, LDHB, FUT8, NFKBIA, RPL27, ARHGAP18, CD47, MAPK6, PLCL1, CAMK1, PRKCB, AP2M1, POLR2B, CD83, RPS25, CRLF2, GCHFR, CCRL2, FAM241A, M6PR, GAB3, MANBA, VAMP8, FXYD5, MAML3, ADAMTS3, TESPA1, RPS4X, BST2, NR4A2, SEPHS2, PPP1R15B, SORBS1, IL33R, HNRNPK, IKZF2, SPIN4, MAP4K4, TRIR, IL9R, STARD13, DENND4A, KCNH2, BBLN, NR4A1, CCDC71L, BMERB1, PLK3, SELENBP1, ARRB2, IKZF3, RPS21, SLC18A2, ZMYND8, STK4, INPP5F, MS4A2, RPS3, TESC, SLC67A1, RPL11, CAP1, LRCH1, HMGN1, TEX14, CCT8, ZEB2, NFKBID, NRCAM, MRPL57, ALS2, RPL7A, SERBP1, ARL8B, LMNA, FDFT1, KRT72, IER3, SPCS3, NFKB2, FDX1, RPL7, RPL36A, TPSAB1, SET, RPS7, H3-3A, GAPDH, RPS4Y1, BACE2, CCL4, PSMB1, KLHL6, ARPC3, CRPPA, RPLP0, GMPR, PRKCA, ATP5MC2, PFN1, COX20, NAA38, ATP5F1B, COX6A1, SPTY2D1, ATP1B3, COX8A, ATP5IF1, GNPTAB, NUDT14, LDB2, FHOD3, PIK3C2B, PTPN6, WAS, RPS19, RPL4, RILPL2, SSB, ST7, BZW1, MBOAT7, SEPTIN7, HEG1, TNFAIP8, CROT, PYCR2, SPECC1, EEF1A1, UNC13D, GATA2, LAT, KCNQ1, STING1, MSRA, MRPL33, NAMPT, PSMC4, MT-CO3, MITF, ENSA, ALDH1A1, CCT3, SLC39A11, LPAR5, PSTPIP2, HSPD1, COX5A, HBS1L, OAF, RPLP2, RPL6, CFL1, SS18L1, SCP2, PNPLA8, PPP1R10, EDARADD, DDX3Y, MAP3K8, GLRX, RPS11, STK17B, EIF3K, SLC40A1, RPL10A, GRAP2, CDK15, VAV1, DEK, PRDM8, CERT1, CDK17, TPSD1, NACA, PTMA, HSP90AA1, SRSF3, RPL35A, TLN1, POLR3GL, ATP5F1A, H3-3B, SMAP1, HMGB1, COMMD10, RGS1, COX4I1, GM2A, CDCP1, PLEKHA2, SPRY2, PAQR5, NSMCE1, FST, TSNAX, CD53, RPL18, GMFG, AHNAK, ARID5B, ARHGAP4, YWHAB, P2RX1, ATP6V1E1, TRIB2, HSD17B4, MECP2, SEC11A, HS3ST1, ICAM1, WT1, ADAMTS7, RPS16, COBLL1, REL, NUDT9, SLC12A7, RPS6KA5, EIF3E, ID2, RBBP8, PPP1R15A, RPS6KA3, EPB41L1, UQCRH, PDE3B, MALRD1, BTG1, ATP5F1C, CD44, RPL37A, DBI, ELF1, GYPC, ERCC1, OAZ1, MT-CYB, TMEM150C, COX5B, ACSL4, ANKRD28, MT-ND6, HS2ST1, COX6C, IL18R1, ATP6V1G1, ADK, CLNS1A, BMPR1A, RHOH, TIPARP, STAP1, CLCN3, SDF2L1, GNG2, TMEM117, AIF1, SLC25A6, MBP, LMO4, CSK, BIRC3, COX14, CALM3, SRSF5, KCNMA1, DRAM1, PLAU, JARID2, RHOG, IER2, RPL22, IL2RA, NEDD9, MTSS1, RPL24, PLA2G2C, EZR, ZBTB16, ZMAT3, RPL14, RPS3A, FILIP1L, BTBD9, INPP5D, GAPT, TRAF5, ETV5, PRIM2, CLVS2, H1-4, SUMO2, HSPA8, PPIA, POPDC2, RGL1, DYNLT5, FNIP2, WDR77, IDH3G, AKAP13, IL4R, CRYBB1, RPL12, LPCAT2, PPP1CC, RFESD, RANBP2, SMAP2, RNF130, PABPC1, HMGN4, DDX50, EXOC6B, UBXN1, BHLHE40, DDX5, HPGDS, SAMD13, UTS2, GCSAML, LGALS3, ZC3H12B, RPL32, GADD45B, FAH, RGS10, RPS10, TIAM1, KDM4C, ADCYAP1, HECW2, SMIM26, ITPR1, IRF1, CD48, RBMX, LTC4S, RPL10, ZBTB20, CMIP, ASMTL, EEF2, SH3BGRL3, FAM171A1, SDSL, RPL27A, KDM6B, BNC2, CD69, KCNN3, PDE3A, MYO1D, UFC1, FAM53C, PHF19, PSMD1, MCTP2, CACYBP, TAL1, PTPN22, ALDH5A1, SMIM1, DECR1, SLC44A1, AP3S1, FTH1, DUSP10, LIMD2, SEMA4A, EGR3, ATP5PB, CD82, ARHGEF6, ARL6IP4, NSUN6, MILR1, RPL9, UBB, CELF2, JAKMIP2, SLC38A1, UBR1, HMGA1, PARK7, RACK1, NCKAP1L, FDPS, SQSTM1, TAF10, RPSA, MRPL52, TMOD1, POLB, RPS18, TYROBP, SLC25A5, ST13, HOXB4, NSA2, C11orf24, MYO5A, CDC42SE2, PSME4, HDC, ARHGAP15, FOSB, HORMAD2, GFI1, TRIM24, DTNBP1, APBB1IP, MTCL2, NPC2, FYB1, TMBIM4, PRKX, MLPH, KLRG1, RPL38, LRMDA, CD52, PHTF2, NFATC3, THOC7, PAK1, FOSL2, SEMA7A, LDLRAD3, BLVRA, UPP2, CDKN2A, CD63, SLC10A7, ARHGAP30, ZHX3, DNAJC19, GPR65, ISG15, GPRC5C, XRCC5, ZNF331, VAV3, CNKSR3, PPM1H, ESYT1, RASGEF1B, BABAM2, SYTL2, MFNG, PPARD, NDEL1, RPS12, C1QBP, RPS5, CDK11B, HMGN3, PRELID2, SWAP70, DNAJB9, HPGD, PRKACB, CLIC1, GAS7, B2M, CD55, RRP1B, SLC6A19, KRT1, UBXN10, LCP1, CCT7, DGLUCY, CD33, IKBKB, IMP3, RPS24, JUN, TLDC2, RAP1GAP2, VPS36, DAD1, RNASEH2C, ALOX5AP, SSR4, HNRNPA3, HSP90B1, ZFP36L2, RBM39, STIM1, CAPG, FRMD4B, CTTNBP2, RPL23, RPS9, BTK, VPS28, ABRACL, CNIH1, POLR2A, MATK, DDAH2, MAFF, BTN3A2, ELOVL7, CAVIN2, RPL22L1, STARD4, EIF3F, FERMT2, ARPC5, BIRC7, OSBPL8, LPXN, ATOX1, MT-ND5, IFI16, KIT, SEPTIN8, ANTXR2, YAF2, ARHGDIB, FOXP1, RPS15, DNAJC8, CLNK, ATP5MG, TRANK1, VIM, RPF1, NFATC1, SYN3, NFKB1, ADI1, RPL13, VAMP2, SERP2, NDUFA1, ZNRF1, PLEKHB2, DYNLL2, PGBD5, MT-ND3, RPS23, MAT2A, GNAI1, ITK, PKM, KCNMB1, MRPL54, LRRC8B, SLFN5, RPS26, FBXO34, PZP, RPL13A, TOP2B, RNASEH2B, SPN, H1-2, ERBIN, MT-ATP6, APRT, ZBTB10, USP53, RAB11A, SNRPD2, LEO1, MT-ND1, PCMT1, GPR141, TIMP3, ARL6IP5, LEPROTL1, GSTP1, SVOPL, VMP1, ELAPOR2, MARCHF8, PRDX1, RSRC1, FERMT1, NTRK1, ESYT2, EXT1, ELK4, NDUFC2, TBC1D14, RUNX1, NUCLEOLIN, ATP2C1, RPL21, CD200R1, RPL3, UBA52, FMN1, PEPD, DENND4C, DOCK11, ANKRD27, STON2, YBX1, SLC2A3, SRP14, CCDC6, SDCBP, NDUFS4, CCL4L2, NEK6, TMEM273, MDH1, MAN2A1, ETV6, EEF1B2, SIGLEC6, PLPP1, RAB33A, DR1, LYL1, NDUFS6, ITGA4, RHEX, CCDC141, MTHFD2, SH2B3, ATP6V0A2, HOXB2, HNRNPC, RAP1A, B4GALT5, DOCK10, SLC9A8, LGALS8, RBM3, ATP5MC3, RPS20, ATF7IP2, BATF, RASSF5, SNRPB, DDX3X, CCNG1, PAQR3, TTN, CHST8, NDUFB2, VAPA, RAB37, ADGRE2, VPS37B, EIF3M, CDK4, SLC11A2, PIK3R6, C15orf61, TPSB2, ZNF618, PLIN2, CTNNBL1, MEIS2, TGFB1, SERPINB1, LSM8, QPRT, UQCRFS1, COX7A2, MRPS6, H1-3, SNX29, NMI, FAU, AFF1, TOX, TRIO, EEIG1, CAPZB, DPY19L1, RPL41, ABCC1, ANAPC1, ATP8B4, ZNF267, HERC1, IKZF1, PLA2G6, NBAS, CKS2, TBC1D8
Column: 41592_2024_2172_MOESM3_ESM.xlsx-mast-genes

Genes (1021): NHSL1, ZDHHC14, EXOC3L1, TTC28, SNCG, GRK5, MAGED2, DRC4, PTP4A3, PPP1R13B, KIAA1671, CDC27, PGM2L1, KIAA1549L, TM4SF18, HDAC7, STMN1, ARAP3, TMEM233, TNFAIP1, MAPK11, TM2D2, CRACR2B, NLK, PRCP, DEPTOR, CCNYL1, HID1, ARGLU1, AGFG2, NOVA1, NOS3, AP2S1, KLF12, N4BP3, DEAF1, S100A13, PROS1, SLC25A24, LAPTM4B, RBMS2, MAP1B, MBNL2, RHOJ, SH2D3C, PTTG1IP, PLS3, TMEM204, LIMK2, NINL, ST6GALNAC3, SH3PXD2B, NES, LPAR6, PLPP3, MYCBP2, MANSC1, TSPAN14, FLT1, NBEA, RBMS1, PALM2AKAP2, OPHN1, SMAD1, SLC23A2, SPTLC2, ME3, PRKG1, HOXB6, LAMA5, ZNF618, BCAP31, FMNL3, PRSS23, ARHGEF7, HERC1, PEDS1, AFDN, SOX5, RICTOR, ARRDC3, CEP112, FOXP2, XPR1, MTHFD2L, ARPC1A, CTTNBP2NL, GIMAP6, SYTL4, MAP3K11, MAGI2, USHBP1, SMTN, ATOSA, MMRN2, TBC1D4, FAM167B, RGL1, CRMP1, FAM241A, RBFOX2, MARCKSL1, MTUS2, ESAM, MMRN1, SHC2, TAOK2, SANBR, MT-CYB, NCKAP5, RIPOR1, NOTCH4, SLC39A10, FZD6, JAK1, ATP13A2, MCF2L, PCCA, SNN, GASK1B, TGM2, MCAM, RSU1, CDC42EP3, ESM1, AP2A2, MAP4K3, FLT4, DEPP1, HIF3A, EPB41L2, ISG20, APLF, RFX8, RCAN1, NRG1, DIPK1B, SHROOM4, MEF2C, ZFPM2, KPNA3, RASIP1, SESTD1, ADA, PREX1, EFNB2, KCNC4, GPC5, FGF12, PPP1R16B, CAVIN1, HEY1, CALCRL, TMEM163, IFNAR1, CYB5R3, PLCG1, TTL, ITGB1, SPRY1, IGFBP2, TIMP3, BRINP1, HOXB5, ARL15, CA2, UST, REEP3, PDZD2, MPRIP, KIF1B, DHX32, GIPC3, LAMA4, NQO1, ERC2, AKT3, ITGA5, CNOT6L, NLGN4X, KCNJ2, DEGS1, CREM, FANK1, PBXIP1, LIMS1, INF2, TSPAN18, LYSMD2, DGKH, GIMAP4, TSPAN7, RALA, VPS13C, PALM, SERPINB6, HPGD, PDE4B, SSH1, CDK17, CACHD1, GALNT18, CTNNB1, PAM, TMOD2, AHNAK, MAP2K6, ATP11C, FDX1, TSPAN13, TACR1, PLXNA2, DYNC1I2, LIMCH1, ELK3, UACA, SLC35G2, GPR4, SEC14L1, GFM1, BEND7, FAR2, KCNMB4, KLHL4, EIF4G3, LPP, ATP2B4, CCND1, SLITRK4, NECAP2, RASAL2, PBX1, WWTR1, SMS, DNAJC10, GDAP1, UXS1, CDC42BPA, TACC2, ADCY4, FOXJ3, VEGFC, LY6H, GIMAP7, FBXL7, ALDH7A1, DCHS1, GAS2L3, SH3BP5, ZFYVE16, RDX, CORO2B, CPLANE1, DISC1, TMCC1, AGAP3, LRRC8C, UNC13B, RIMS2, FAM171A1, TCF12, ARHGEF15, ACOT9, CYRIA, PHACTR2, AGRN, CD93, LRCH1, EHD4, ARPC5L, PPARGC1A, SAMD12, CTTN, ITPR3, SLC46A3, KANK3, S1PR1, LAMP1, PXDN, SPRY3, NFE2L1, ZNF532, EPHB4, PLAAT3, ECE1, DYSF, CCDC88C, PALMD, ROCK2, PRKCH, ADM, DENND4C, BCL6B, FOXO1, CPT1C, MECOM, ITGB5, TOX2, SPG7, CRYBG3, KTN1, FOLH1, MPDZ, RASGRF2, FLNB, GJA1, TDRP, TNFRSF10D, ANXA2, PTK2, GIT2, CDR2, RCAN2, XKR4, GIPC1, TTC13, AGPAT5, HLA-E, LAMB1, GNG11, RASGRP3, PLXND1, ROBO1, HAPLN1, HOXB7, CRIM1, DOCK1, SPATS2, GRPEL2, PLEKHA1, RNASE1, EXOC3L2, ETS1, PTPRM, NID1, RNF19A, NRP1, CD109, LIFR, CPNE2, BMPR2, GOLIM4, HMOX2, TSPAN2, A2M, TRIM47, MID1, AGAP1, LRP10, SELENON, CLASP1, PPFIBP1, GIMAP1, PXN, ZNF710, GNAI1, PHF14, SCAMP5, SLC1A4, IFI16, KALRN, VAMP5, CAPN2, IL32, ATRX, CAV2, BEX3, GPRIN3, PPM1F, IPO11, RNF220, FILIP1, MACF1, PECAM1, CALN1, SEMA4C, ITGA1, MTMR12, ENG, PON2, GNA14, ABCG1, HOPX, RCBTB1, PTPN4, ERBIN, CCDC112, SHANK3, IFITM3, HK1, VANGL1, PERP, HIPK2, PDGFD, ADGRL2, ABCD4, CHST7, RAPGEF2, PGAP4, EXOC5, RAPGEF1, RFK, NRN1, TEK, TTC29, EMP1, BICD1, ST3GAL6, SMURF2, CD9, KANK2, UPF3A, ZNF521, HOMER3, JAM3, NHERF2, TM4SF1, TNFSF10, AP3M2, CD200, CLDN7, EXOC6B, ZSWIM6, BMERB1, GDPD5, SYT17, RAB38, APLP2, TBC1D8, DENND11, PODXL, MTRF1L, NLGN4Y, GARRE1, GRN, SRGAP1, FJX1, FAM89A, TSC22D1, CPM, PKN2, CD276, KIF13B, MYCT1, SH3D19, KIF5B, PTPRE, EGLN3, UNC5B, SLC25A4, TSPAN4, NRP2, CASKIN2, ADAM15, HLX, OPTN, STIM2, COMMD2, RAPGEF5, ABTB3, SV2B, SLC4A7, CLSTN3, BCL2, LMO2, BTBD10, ARHGEF12, YWHAH, ABRACL, TACC1, CARD8, ABI2, PLEC, WSCD1, ARRB1, PLEKHG5, SPTBN1, DAB2, AFAP1L1, FLI1, CXCR4, EFNA1, ARHGAP31, PLK2, DLGAP4, SLC20A1, MAMLD1, OAZ2, NALF1, F11R, UBE2J1, L3MBTL3, TNFSF12, SLFN5, RGS12, SERPINH1, EPAS1, THY1, TECPR1, SENP7, RAB13, HOXB3, CHSY3, THSD7A, RAP1GDS1, BTBD3, BLCAP, WNT2B, SHC1, ATP6V0A1, CD151, PCSK5, CEACAM1, LRIG3, ADAM10, SCN9A, MAGI1, GLS, RGS6, CAVIN3, SGIP1, TBCD, SULT1C4, HIP1R, IGF2BP2, USP31, NUDT14, NPDC1, CARHSP1, SASH1, TP53I11, FZD4, MACROD2, NPR3, SOX11, ECSCR, NOX4, CDK2AP1, TUBB6, FAM222B, DNAAF9, PDE8A, PRKD2, ABHD17A, RAI14, S100A16, PCDH1, CLEC1A, CD81, CASK, ARHGAP23, TSPAN9, GAB1, CDYL2, PIK3C2B, MAP2K1, HACD3, MMP9, VGLL4, POMP, TGFB1I1, FAM43A, OSBPL10, MAP4K4, TUBA1A, PCDH17, VASH1, SEMA6B, EEA1, FRMD4B, LGR4, BCAM, SH3GLB1, FRMD4A, RERE, KLHL5, PRKD3, ABCA3, ST8SIA4, OSMR, SCHIP1, ASAP2, LTBP1, IGF2, MGST2, STX6, ARHGAP18, GABRB2, USP28, FGD6, NOTCH1, COL11A1, KIFAP3, ZNF366, NOSTRIN, ADAMTS9, ITPRIPL2, GNS, MAST4, RB1, PHLDA2, NTHL1, SOX18, FAM107B, TBC1D9, PLCL1, CDH5, ELAPOR2, EOGT, GIMAP8, TCF4, WASF1, NBPF15, RP1, VAV3, RALB, HES4, BACE2, MEIS1, FSTL1, SLC22A23, STC1, NCKAP1, MYO6, CROT, EMCN, SCN3B, GJA5, DPEP1, ALPK3, SYNJ2, PROCR, ELAVL2, CYSTM1, NEK3, MAML3, FNBP1L, NRARP, ZEB1, EDNRB, FCGRT, ROBO4, WDFY3, TMEM181, SUN1, GFOD2, PTPRG, HMCN1, ATP8A1, MARCKS, PRKAR2B, MYO10, LYVE1, DLL4, F2R, FBXO21, RPS6KA2, FMNL2, CCNJL, KITLG, TCIM, FERMT2, SHE, NDST1, SACS, POFUT4, TBXA2R, IVNS1ABP, PLVAP, IGFBP4, TIE1, UBTD1, FXYD6, GPHN, MET, CRACD, FCHO2, ARHGAP5, ENPP2, SIPA1L2, CPNE5, GRB10, ICAM2, FHIT, ACVRL1, PDGFA, INSR, ARHGEF3, PARVB, CPNE8, VEPH1, SPRTN, ZDHHC21, HOXB8, PRXL2A, JCAD, SNRK, C1orf54, SCARF1, TANC1, CGNL1, ABLIM3, FKBP1A, DBN1, ARHGAP29, ARHGAP12, FURIN, CSGALNACT1, CHD7, EPHX4, PTPRK, YBX3, TRIOBP, HIVEP2, CD99, HRAS, RAMP2, TDRD10, SERINC5, GRAMD1C, TGFBR2, NUDT3, DOCK6, IGF2R, NLRP1, FARP1, CPXM2, GJA4, ANO10, MYO1B, BTNL9, MYO1E, HYCC1, TUBB2A, CADM4, TARBP1, MGST3, CDC37, PLOD1, CD40, CLVS1, DST, TMSB10, ITPKB, FAM171B, SEL1L3, PEA15, MPPED2, MAP3K3, MARK4, CCDC85B, CD34, QKI, PEAK1, MSR1, SOX7, ICA1, CDC50A, ZNF33B, STAB1, FNDC3A, LRATD1, SRGAP2, FSCN1, PITPNC1, NUDT4, DOCK4, TCF7L1, NAV1, TMEM255B, TMEM109, HAGH, PGAP6, MPZL1, MYO18A, APOLD1, DIPK2B, CLEC14A, GPR161, CDC42BPB, GLIS3, PTPRA, GNG7, ATP11A, NTNG1, HYAL2, DAPK3, VOPP1, PARD3B, RESF1, NETO2, GPRC5B, HEY2, CREG2, DYNC1LI2, DOCK9, LUZP1, AP1S2, DGKE, OCIAD2, EDIL3, COL4A2, SPTAN1, PLEKHG1, TMEM65, PLAGL1, ITGA2, CALM1, KDR, STARD13, AKAP13, IGFBP3, TMEM132A, FRYL, PPP2R2A, TFPI, TPTEP2-CSNK1E, PRDM1, PGF, SLC25A29, CCNY, PRKCE, QPCT, ARHGAP28, RGL2, CCM2L, FGFR1, TTC9, YEATS2, KCNN3, ARHGAP35, RNF157, TEX9, APLN, PTPRB, SPRED1, TUBB2B, ITPRID2, IQCJ-SCHIP1, CCDC85A, SEMA6A, TMC7, FBLIM1, PHKB, NPAS2, ADAMTS7, SHISA5, HERC2, FAM219A, LBH, CHST15, KIAA1217, RGS3, ZNF75D, SOX6, IQSEC1, JAG2, PALD1, MIPOL1, TRAF6, HMGA2, RABGAP1, GSN, PCDH12, CACNG8, DPYSL3, CD2AP, NOVA2, SPRY4, CMTM8, SULF2, ABL2, NIBAN2, GFOD1, MYH10, LIPA, PTCHD4, BCL2L14, TMC6, ADAM19, SSTR1, MCC, CLDN5, GRAMD1A, RANBP17, APBB2, KIF26A, CHST1, MMP15, JUP, LAMB2, RNF144A, PCDHB2, MTUS1, CCSER1, EFCAB14, PARP14, COLEC12, TRIO, DCBLD1, TMEM37, KATNAL1, ODF2L, TIPE1, ITSN2, CYYR1, BBS9, SH3RF3, PLAU, ANGPT2, MAFB, MYEF2, CPEB2, CNN3, MRTFB, C17orf67, LXN, CHRM3, LRP6, PDGFB, NR5A2, ADGRL4, SETBP1, HBEGF, MMP14, TSPAN15, LDB2, THSD1, UTRN, ITM2C, GNAI2, RBPMS, PTPN12, SH3PXD2A, CAV1, HECW2, CDS2, ADGRF5, CRIP2, GNA11, CTDSPL, EPB41L4A, PHACTR1, EPN2, SNX7, TJP1, NEDD4, TSLIG3A, RABEP1, ID3, SLC45A4, HSPG2, FRMPD2, PCSK6, LAMC1, CLEC2B, FBXL2, PKIG, PDE4D, FYN, SH3TC1, ABLIM1, SHROOM2, TLE2, ACTN4, PKP4, FAM171A2, RIN2, RFTN2, PMEPA1, CAMSAP2, MAP4K2, RAPH1, SOX17, ZNF608, DYNC1H1, ACKR3, NREP, COL4A1, TLNRD1, ITGA6, SLC4A4, AUTS2, DIAPH2, MTSS1, ZBTB46, EGFL7, NFIB, FAM124B, CAST, FGD5, RHOC, KLHL3, SLC12A2, CEMIP2, DRC11, PNP, PRND, TGFBR3, PREX2, WFS1, DCLK2, CTNNA1, ERG, TANC2, DPYSL2, PTPN14, BAALC, CDHR3, LYPLA2, ZC3H12C, TEAD4, SIGIRR, TMOD3, TRIP12, TCEAL9, ATP8B1, ITGA9, MAP4, LRRC4, APP
Column: 41592_2024_2172_MOESM3_ESM.xlsx-endothelial_rest-genes

Paper: PMC11093744 (part 5 of 7)
